Paper: PMC8591114
Source: Rummagene, which extracts columns of genes from supplementary tables. Genes are given as human symbols even where the study used another organism, and not in the table's order.

Column: pgpm-14-1425.nxml--Description
Caption: expression and signature genes for various innate and adaptive immune cells. As shown in **Table 3**  Correlation Between ARNTL2 and Markers of Immune CellsCD8+ T cellCD8BT cell (general)CD2CD3DB cellCD79AMonocyteCD115(CSF1R)CCL2CD68IL10M1 MacrophageIRF5COX2(PTGS2)M2 MacrophageVSIG4MS4A4ANeutrophilCD11b(ITGAM)CCR7Natural killer cellKIR2DL3KIR2DL4KIR3DL1KIR3DL2KIR3DL3Dendritic cellHLA-DQB1HLA-DRAHLA-DPA1BDCA-1(CD1C)BDCA-1(NRP1)CD11c(ITGAX)CD11b (ITGAM)Th1IL1BT-bet(TBX21)STAT4STAT1IFN-gamma(IFNG)TNF-alpha(TNF)Th2STAT6STAT5AIL13TfhTh17IL17ATregCCR8STAT5BTGFbeta(TGFB1)CD25(IL2RA)CD4Mast cellsTPSAB1CPA3MS4A2HDC
Genes (33): KIR3DL1, HLA-DRA, STAT1, CD79A, CCR7, CCL2, VSIG4, HLA-DPA1, HDC, HLA-DQB1, CD4, IRF5, CD8B, KIR3DL2, IL1B, TPSAB1, CD2, STAT5B, KIR3DL3, MS4A2, CPA3, CD3D, IL13, CD68, KIR2DL3, STAT5A, MS4A4A, IL10, KIR2DL4, CCR8, IL17A, STAT6, STAT4
